Paper: PMC8551353
Source: Rummagene, which extracts columns of genes from supplementary tables. Genes are given as human symbols even where the study used another organism, and not in the table's order.

Column: 13360_2021_Article_1960.nxml--Unnamed_1
Caption: Chern–Simons currents and their corresponding percentage variations (with respect to the surrounding points) in 20C sequence of SARS-CoV-2 virus. Large values are highlighted in red20C TripletCTGACTACAAAGCCCCCAGTTAATCTTGTGGACAACTAGGTACTATTGATAATGCGTTTAGCTGATGAAGCACAGTTTGTCCATCCTAGT
Genes (15): AGT ATM CAT FBN2 FLVCR2 GCA GGT1 GLS GLYAT ITGA2B MPG PCYT1A QPCT SERPINA1 UGT8
